Gene lists read by software from the paper's tables and supplementary files (Rummagene). Names were converted to human gene symbols, whatever the organism studied; row order is not kept.

Genes (13): GBP1, ITGB1, CD81, TNFSF10, PLAUR, TLR4, HLA-E, PARP9, PSMB8, TLR2, CSF1R, ADAM17, CD74
Column: mmc1.docx-1-Lasso_regression_results_for_critical_prognostic_downstream_genes_of_STAT1

Paper: PMC10958716
